Gene lists read by software from the paper's tables and supplementary files (Rummagene). Names were converted to human gene symbols, whatever the organism studied; row order is not kept.

Genes (13): CDKN2A, PSAT1, BAG6, ELAVL1, LAMP2, TF, CAV1, HELLS, ASNS, SLC7A11, ZFP69B, DPP4, HMGB1
Column: Table_1.docx-0-Unnamed_0
Caption: node meta, and the mean/median expression levels of 12 prognostic genes, were summarized in **Supplementary Table 1**  Click here for additional data file

Genes (12): CDKN2A, CAV1, ASNS, LAMP2, HELLS, ELAVL1, DPP4, TF, PSAT1, ZFP69B, HMGB1, SLC7A11
Column: fonc-12-1017041.nxml--Gene
Caption: the expression and the possible mechanisms in ferroptosis related genes ( Tables 5 , **6**)  The possible ferroptosis mechanism of 12 key genesCDKN2APSAT1Harding et al. indicated that ATF4 was an important regulator of the SLC7A11 subunit in the cystine/glutamate antiporter system (systerm XC-), and the deletion of ATF4 could lead to oxidative iron-dependent cell death.SLC7A11ASNSLAMP2CAV1ZFP69BELAVL1TFHELLSJiang et al. showed that highly expressed LSH could inhibit Erastin-induced ferroptosis by reducing the intracellular concentration of iron in lung cancer cells.HMGB1Wen et al. showed that autophagy could promote the release and the acetylation of HMGB1 in ferroptosis.Fan et al. indicated that overexpressed HMGB1 could inhibit the ferroptosis of cell through TLR4-induced activation of the intracellular reductant NAD(P)H, which was necessary for the elimination of lipid peroxidase.DPP4

Paper: PMC9780505
